Paper: PMC6887585
Gene lists read by software from the paper's tables and supplementary files (Rummagene). Names were converted to human gene symbols, whatever the organism studied; row order is not kept.

Column: MOL2-13-2588-s002.xlsx-Housekeeping_genes-Table_S1_Housekeeping_genes_and_marker_genes_used_in_this_study
Caption: used a list of 98 housekeeping genes compiled by Tirosh et al. (2016a) (Table **S1**)  Table S1 . Housekeeping genes and marker genes used in this study  Click here for additional data file
Genes (97): ACTB, B2M, HNRNPLL, HPRT1, PPIA, PRPS1, PRPS1L1, PRPS2, PRPSAP1, PRPSAP2, PSMB2, PSMB4, RPL10, RPL10A, RPL10L, RPL11, RPL12, RPL13, RPL14, RPL15, RPL17, RPL18, RPL19, RPL21, RPL22, RPL22L1, RPL23, RPL24, RPL26, RPL27, RPL28, RPL29, RPL3, RPL30, RPL32, RPL34, RPL35, RPL36, RPL37, RPL38, RPL39, RPL39L, RPL3L, RPL4, RPL41, RPL5, RPL6, RPL7, RPL7A, RPL7L1, RPL8, RPL9, RPLP0, RPLP1, RPLP2, RPS10, RPS11, RPS12, RPS13, RPS14, RPS15, RPS15A, RPS16, RPS17, RPS18, RPS19, RPS20, RPS21, RPS24, RPS25, RPS26, RPS27, RPS27A, RPS27L, RPS28, RPS29, RPS3, RPS3A, RPS4X, RPS5, RPS6, RPS6KA1, RPS6KA2, RPS6KA3, RPS6KA4, RPS6KA5, RPS6KA6, RPS6KB1, RPS6KB2, RPS6KC1, RPS6KL1, RPS7, RPS8, RPS9, RPSA, TRPS1, UBB

Column: MOL2-13-2588-s002.xlsx-CSC_markers-2_Cancer_stem_cell_markers_used_in_this_study
Caption: used a list of 98 housekeeping genes compiled by Tirosh et al. (2016a) (Table **S1**)  Table S1 . Housekeeping genes and marker genes used in this study  Click here for additional data file
Genes (6): ASCL1, NES, PROM1, SOX2, SOX4, THY1

Column: MOL2-13-2588-s002.xlsx-GBM_invasion_markers-3_GBM_invasion_markers_used_in_this_study
Caption: used a list of 98 housekeeping genes compiled by Tirosh et al. (2016a) (Table **S1**)  Table S1 . Housekeeping genes and marker genes used in this study  Click here for additional data file
Genes (15): ADAM10, ADAM9, CCN2, CTSB, CTSL, DRAM1, HNRNPC, LGALS1, NREP, NRP1, SBSN, SEMA7A, SQSTM1, WNT5A, ZEB1

Column: MOL2-13-2588-s003.xlsx-Sheet1-Table_S2_Significantly_upregulated_genes_in_each_cluster_identified_by_SCDE
Caption: different numbers of significantly upregulated genes in clusters ranging from 4 to 336 (Table **S2**)  Table S2 . Significantly upregulated genes in each cluster identified by SCDE  Click here for additional data file
Genes (335): ACAT2, ACTL6A, ACYP1, ANAPC7, ANLN, ANP32E, APOBEC3B, ARHGAP11A, ARHGAP11B, ARL6IP1, ARL6IP6, ASF1B, ASPM, ATAD2, ATAD5, AURKA, AURKB, BARD1, BIRC5, BLM, BRCA1, BRCA2, BRD8, BRIP1, BUB1, BUB1B, C18orf54, C21orf58, C5orf34, CASP2, CBX5, CCDC14, CCDC15, CCDC150, CCDC18, CCDC34, CCNA2, CCNB1, CCNB2, CCNE2, CCP110, CCSAP, CDC20, CDC25C, CDC45, CDC6, CDC7, CDCA2, CDCA3, CDCA4, CDCA5, CDCA8, CDK1, CDK2, CDK5RAP2, CDKN3, CENPE, CENPF, CENPH, CENPI, CENPK, CENPM, CENPN, CENPO, CENPP, CENPU, CENPW, CEP135, CEP152, CEP192, CEP57, CEP85, CHAF1A, CHAF1B, CHEK1, CHEK2, CIP2A, CKAP2, CKAP2L, CKS1B, CKS2, CLCC1, CLSPN, COMMD4, COPS3, CPAP, CSE1L, CTPS1, DBF4, DCK, DCLRE1C, DDB2, DDIAS, DDX39A, DEK, DEPDC1, DEPDC1B, DHFR, DIAPH3, DLGAP5, DNA2, DNAJC9, DNMT1, DSN1, DTL, DTYMK, E2F8, ECT2, EME1, EMP2, ENOSF1, ERLIN1, ESCO2, ESPL1, EXO1, EXOSC8, EZH2, FAM111A, FAM111B, FANCA, FANCB, FANCD2, FANCI, FANCL, FBXO5, FEN1, FIGNL1, FIRRM, FOXM1, GAS2L3, GEN1, GGH, GINS1, GINS2, GINS4, GMNN, GTSE1, H2AZ1, H2AZ2, HAUS1, HAUS8, HELLS, HJURP, HMGB1, HMGB2, HMGB3, HMGN2, HMGXB4, HMMR, HNRNPA2B1, HP1BP3, ILF2, IQGAP3, KBTBD2, KIF11, KIF14, KIF15, KIF18A, KIF18B, KIF20A, KIF20B, KIF22, KIF23, KIF24, KIF2C, KIF4A, KNL1, KNSTRN, KNTC1, LIG1, LRR1, LRRC57, MACROH2A1, MAD2L1, MASTL, MCM10, MCM2, MCM3, MCM4, MCM5, MCM6, MCM7, MELK, MIS18A, MIS18BP1, MKI67, MMS22L, MND1, MNS1, MPHOSPH9, MSH2, MTFR2, MTHFD1, MYBL2, MYH10, MZT1, NAP1L4, NASP, NCAPD2, NCAPD3, NCAPG, NCAPG2, NCAPH, NDC1, NDC80, NEIL3, NEK2, NEMP1, NFATC2IP, NONO, NOP56, NSD2, NUCKS1, NUDT1, NUF2, NUP107, NUSAP1, ODF2, OIP5, ORC1, ORC6, OXCT1, PARP1, PARP2, PARPBP, PBK, PCLAF, PCNA, PHF19, PIMREG, PLK1, PLK4, POC1A, POLA1, POLD3, POLE2, POLQ, PPM1G, PRC1, PRIM1, PRKDC, PRPF4, PRR11, PSMC3, PSMC3IP, PTMA, PTTG1, RACGAP1, RAD1, RAD18, RAD21, RAD51, RAD51AP1, RAD54B, RAD54L, RAN, RBBP4, RBBP8, RBMX, RECQL, RFC2, RFC3, RFC4, RFC5, RFWD3, RHNO1, RNASEH2A, RPA1, RPA2, RPA3, RRM1, RRM2, RTKN2, SAE1, SGO1, SGO2, SHCBP1, SKA1, SKA3, SKP2, SLC20A1, SLC43A3, SLF1, SLF2, SMC1A, SMC2, SMC3, SMC4, SPAG5, SPC24, SPDL1, SRR, SSRP1, STIL, STMN1, SUPT16H, SUV39H1, TACC3, TEX30, TIMELESS, TK1, TMEM106C, TMEM237, TMEM97, TMPO, TOP2A, TOP3A, TPX2, TRAIP, TRIP13, TROAP, TTF2, TTK, TUBA1B, TUBG1, TULP3, TYMS, UBE2C, UBE2T, UBR7, USP1, VDAC3, VRK1, WDHD1, WDR76, WRAP53, XRCC2, XRCC5, YEATS4, ZGRF1, ZNF43, ZNF714, ZNF93, ZWILCH, ZWINT

Column: MOL2-13-2588-s003.xlsx-Sheet1-Unnamed_1
Genes (58): ACTN1, ACTR3, ADAM9, ALDOA, ANXA1, ANXA2, AQP9, BHLHE40, BLVRB, C1R, C1S, CADPS, CCN1, CD44, CLIC4, CNN3, CRYAB, CTSB, DNAJB1, EFEMP1, EFNA1, FN1, GAP43, GBP1, GBP2, GFAP, HIF1A, HSPA5, ID2, ID3, KLF10, KLF6, LAMP2, LGALS3, LGALS3BP, MYL6, NAMPT, PIRT, PTGES, RCAN2, S100A10, SAT1, SERPING1, SOD2, SPARCL1, SPOCD1, STEAP3, TAGLN2, TCIM, TIMP1, TMBIM1, TNC, TPM4, TSNAXIP1, TUBA1C, UBC, WARS1, ZFP36L1

Column: MOL2-13-2588-s003.xlsx-Sheet1-Unnamed_3
Genes (14): APOD, ATP6V0E2, BEX1, CBX3, CRIP2, CTTNBP2, DBN1, EIF4EBP1, GPS1, LANCL2, LSM7, SEC11C, SEC61G, VXN

Column: MOL2-13-2588-s003.xlsx-Sheet1-Unnamed_4
Genes (17): APOD, CHD7, DCX, LANCL2, LHFPL3, MARCKS, NCALD, PCMTD2, PLPPR1, PTPRS, REV3L, SEC61G, SOX4, SRSF6, TM4SF1, TNR, ZNF462

Column: MOL2-13-2588-s004.xlsx-Sheet1-Table_S3_The_overlaps_of_TFs_between_both_GBM_data_sets
Caption: of these two sets of TFs between both data sets (Fig. 6C and Table **S3**)  Table S3 . The overlaps of TFs between both GBM data sets  Click here for additional data file
Genes (7): EPAS1, FOSL2, KLF6, MYC, PREB, RELA, YBX3

Column: MOL2-13-2588-s004.xlsx-Sheet1-Unnamed_1
Caption: of these two sets of TFs between both data sets (Fig. 6C and Table **S3**)  Table S3 . The overlaps of TFs between both GBM data sets  Click here for additional data file
Genes (17): FOXG1, HMGB1, HOXA10, NFIB, NFIX, OLIG1, PURA, RERE, SALL3, SATB1, SOX4, SOX6, TSC22D4, ZNF117, ZNF519, ZNF675, ZNF713
